Source: Rummagene, which extracts columns of genes from supplementary tables. Genes are given as human symbols even where the study used another organism, and not in the table's order.

Genes (5): GYPA GPT NBEAL2 GP5 GSN
Column: main.nxml--Fornell-Larcker_Criterion
Caption: [132] and Heterotrait-Monotrait Ratio (HTMT) criteria to evaluate the discriminant validity. As displayed in **Table 3**  Assessment of discriminant validityGBCGBIGEAGPAGPSGPTGPVGSNHTMT Ratio

Paper: PMC10582314
